Paper: PMC3068086
Gene lists read by software from the paper's tables and supplementary files (Rummagene). Names were converted to human gene symbols, whatever the organism studied; row order is not kept.

Column: 1742-4690-8-18.nxml--Gene
Caption: for both CD4+ and CD8+ T cells were measured by quantitative real-time PCR (Table **3**)  qPCR validation of differentially expressed genesKLRD1IRS2GBP1ACTA2ATP6V1DBAG3PSMB2PSMA5C1QBC1QCSERPING1
Genes (11): ACTA2 IRS2 PSMA5 SERPING1 C1QB C1QC KLRD1 PSMB2 BAG3 GBP1 ATP6V1D
